Gene lists read by software from the paper's tables and supplementary files (Rummagene). Names were converted to human gene symbols, whatever the organism studied; row order is not kept.

Genes (9): VEGFA, SEMA3B, TGFB1, CCL5, SELPLG, EGF, CD70, FGF1, FGF9
Column: 1471-2105-3-26.nxml--Ligand
Caption: genes, Cellular and Matrix Organization and Adhesion (47 genes), Metabolism (40 genes), and Unclassified (**5**)  Cellular and matrix organization and adhesionSPARCITGAMPECAM1LAMA4ITGA5GJA1CLECSF2ITGB2TGFBITM4SF3CLDN10PLXNB1MUC1TACSTD1LUCDH1

Genes (25): CD3D, EPOR, FGFR3, NPY1R, NCR3, C3AR1, CASR, ERBB2, PCDH1, LGALS9, PDGFRA, GABRA3, CSF1R, PTGER3, FAS, IFNGR1, NR2F6, CD14, NR3C2, GPC3, IFNAR2, FOLR1, TNFRSF1A, CXCR4, FCER1G
Column: 1471-2105-3-26.nxml--Receptor

Genes (5): TRAF4, SHC1, GRB7, IGFBP3, NCK1
Column: 1471-2105-3-26.nxml--Receptor_binding_protein

Genes (32): CRABP2, TACSTD2, HCLS1, INHBB, BCR, GUCY1B1, RALBP1, ANXA11, HCK, GBP2, CBLB, APLP2, ANXA1, ARHGDIB, GIT2, GPS1, HPCAL1, PDE1A, ADCY7, GNA11, PRKCZ, PPP1CC, GNAI2, PKN1, ARHGEF6, PTPN12, SIRPA, NMI, RIT1, PVALB, PPP2CB, RRAD
Column: 1471-2105-3-26.nxml--Cytosolic_factor

Genes (14): PLOD2, COL4A1, P4HA1, COL4A2, CAV1, LAD1, PLOD1, COL1A2, COL1A1, P4HB, MFAP4, FN1, SERPINB1, HYAL1
Column: 1471-2105-3-26.nxml--Extra_cellular_matrix

Genes (8): LLGL2, TUBB, LCP1, KRT7, TMSB10, ARHGEF5, PFN2, ABLIM1
Column: 1471-2105-3-26.nxml--Organization_of_the_cytoskeleton

Genes (16): MUC1, GJA1, ITGAM, ITGB2, BCAM, LAMA4, TSPAN8, PECAM1, PLXNB1, ITGA5, CLDN10, CDH1, EPCAM, CLEC2B, SPARC, TGFBI
Column: 1471-2105-3-26.nxml--Cellular_adhesion_molecules

Paper: PMC130042
